Paper: PMC7152998
Gene lists read by software from the paper's tables and supplementary files (Rummagene). Names were converted to human gene symbols, whatever the organism studied; row order is not kept.

Column: jm0c00144_si_002.xlsx-Data-Gene_names
Caption: jm0c00144_si_002.xlsx
Genes (367): IQGAP1, FSCN1, PPME1, SNX8, HSP90B1, EIF3B, H4C1, RCC2, RBM12, CDK6, RRBP1, CSDE1, NASP, DYNC1H1, SEC16A, DNAJA1, OSBPL10, DIDO1, LGALS1, IPO5, AARS1, NFKB2, SRSF7, PRKRA, RPL31, CDC37, DBN1, RNH1, CCT7, CCT2, PRDX2, RPN1, RPL34, FUBP3, MAP7D1, TIPRL, HSDL1, TXNDC5, IPO9, RPL18, AHNAK, TPI1, HSPA8, STAT3, PDIA3, GEMIN5, C8orf33, SCRIB, ADSL, EEF1G, ILF3, PPM1G, CSE1L, LARP1, RANBP1, PDS5A, TXLNA, TXNL1, AIP, TBCD, ACTN1, DNAJC9, PDCD6IP, CAND1, DHX9, ZC3H4, EEF1D, POLR2B, RPL13, EDC4, MAGED2, VBP1, DNM1L, YWHAB, CS, PCBP1, RPS2, CWF19L1, FERMT2, RPL24, CNOT12, SPATS2L, SRRM2, NAA15, MAGEA4, TNPO1, RRP12, TUBA1A, LASP1, TNRC6B, LARS1, TNS1, CAD, LDHB, RPS8, FLNC, RPL8, USP5, HSPA4, TP53BP1, ANXA5, PC, LPP, SMURF2, SEC61B, CFL1, RPS25, VAPA, LARP4, HSP90AA1, PRKDC, NONO, RPL27A, AMPD2, TCP1, TAGLN2, HSPH1, UQCRQ, CCT3, CAPN2, LDHA, CIP2A, DCK, EIF3F, YWHAE, CNN2, PITPNB, FOXK1, ANLN, DARS1, GLRX3, XRCC6, PA2G4, MYBBP1A, RPL4, DPYSL3, USP9X, OCIAD2, HNRNPF, PHGDH, MAVS, SPAG5, DSTN, PTPN11, KHSRP, SNRNP70, CARS1, G6PD, FLNB, MSH6, RARS1, EEF2, HNRNPD, PRDX6, ATP2A2, XPO1, STAT1, RPS3A, HNRNPK, MMS19, TK1, PPP2R1A, TUFM, FLNA, U2AF1, CIAPIN1, MEPCE, MSH2, PCMT1, MCM6, NSUN2, HUWE1, PLCG1, PCBP2, MCMBP, EPRS1, ABCE1, SMC2, KTN1, MTA2, ASPM, LMNA, MAP4, MCM3, DLGAP5, NDC80, CCT5, MTCH2, VCP, ALDOA, TKT, ACLY, CTNNA1, SFN, AKR1B1, CKAP5, ATP1A1, NCAPD2, HNRNPL, PALLD, SUGT1, KLC4, CNN3, FHL1, ARHGEF40, PCCA, CLTC, HSPA5, HSPD1, AGPS, NCAPH, RPL29, SFPQ, RPL3, CNN1, NUCLEOLIN, KIF2C, PDIA6, GMPS, DNAJC7, CKAP4, HMGCS1, WDR77, RPL5, TMPO, HNRNPM, NPM1, FAM120A, ZNF185, UBA1, RPL19, BRAT1, PSMD2, CAPZB, KPNB1, YWHAQ, PRDX1, HSPB1, ADD1, VDAC3, VARS1, ZFP91, ADAR, GANAB, CALD1, KLC2, EIF4G1, KIF5B, RPL32, HSP90AB1, RPL28, LTN1, MTHFD1, NUP93, ERCC6L, DDX46, ADRM1, PTPN1, RTN4, PLIN3, BAIAP2L1, TLN1, GAPDH, PTGES3, RACK1, DHX15, UBE2L3, CAP1, MATR3, FASN, HNRNPU, EZHIP, PAICS, RPL35, PKM, FBXO22, HCFC1, TMEM263, DDX17, MCCC1, PTBP1, TRIP6, GART, MYH9, GFPT1, TUBB4B, BCLAF1, BAG6, EIF3E, STAU1, S100A2, BUB3, CLIC1, HAT1, COPB1, NUP88, ATXN2, KLC1, XPO5, SPCS2, RPL6, PPIA, IPO4, OGFR, CTTN, HMGB1, KHDRBS1, ACACA, KIF11, DDX5, PRMT1, RELA, UGP2, NUP155, XRCC5, FHL2, LANCL2, IPO7, SND1, TBCB, AASDHPPT, PBK, LRPPRC, TRIM28, ZW10, CSRP1, GLS, VDAC2, WFS1, CTPS1, IMPDH2, PPA1, RPS12, HACD3, LAS1L, MKI67, YWHAZ, SRP68, EIF2S1, FXR1, NRDC, GSTP1, RRM1, CAPRIN1, RAN, ZYX, RPL36, MASTL, ENO1, TARDBP, SERPINH1, KIF20A, GCN1, SEC24C, CCT8, RPS9, DPYSL2, MYO1B, IARS1, ESYT1, UBA6, ANXA1, AHCY, NUDCD1, ATXN2L, RPL15, HDLBP
